Paper: PMC6099114
Source: Rummagene, which extracts columns of genes from supplementary tables. Genes are given as human symbols even where the study used another organism, and not in the table's order.

Column: fpsyg-09-01294.nxml--Deliberate_practice_procedure
Caption: use of symbolic map representations—so that it will be easier to compare Tables 2, **3**  Classification of the twelve DPP into the three levels of the McRuer hierarchy, and putative perceptual-cognitive mechanisms that are the target of improvementC1C2C3C4C5G1G2G3G4N1N2N3
Genes (7): BAG6, C2, C3, C4A, C5, C6orf47, PRB3
